Paper: PMC10203597
Source: Rummagene, which extracts columns of genes from supplementary tables. Genes are given as human symbols even where the study used another organism, and not in the table's order.

Column: Table2.XLSX-Sheet1-GeneCards
Caption: Click here for additional data file
Genes (1184): RBP4 RPS28 ABCB4 CREB1 SETD2 MT-ND4 TBK1 RPS19 CASP8 TF F7 CACNA1A ELANE SLIT2 BRIP1 CDKN1C SLC22A12 PLG UGT1A1 PODXL NCAM1 DEK IL7R REN FANCI KIAA0586 BBS9 NTRK1 C4A CD34 APOH NOS2 AVP SALL4 ITGA2B LPP CORIN SPINK1 MB TRIM8 IL13 TGM6 MPL AHI1 CD2AP CXCL9 PAX5 NEK9 BMP2 ENPP1 CTSD MMP12 CREBBP TGFBR1 MT-CO1 COL3A1 TMEM231 SCN9A TNFRSF11B BRCA2 MYB CD163 WNK1 CCR5 PTPA CD47 CCR2 SLC6A19 TCIRG1 ETFDH MBTPS2 MEF2C TGFB2 LAMA3 SOX2 ANLN IGF1R FIP1L1 PIK3CG BSND COLEC11 NF1 LOX CD80 CACNA1S APOE TLR4 RARS1 IL6R CALCA APC PMM2 KITLG CXCL10 ICAM1 EVC2 POU6F2 HSPA8 CYP1A1 ALPL COLEC10 CDKN2B LTF SEC61A1 CPT2 APRT RIGI CEP290 CHD7 SLC6A4 JAK3 GAPDH ALK TLR2 DCK INS CHEK2 LDHA FGF8 SOCS1 SYK IL10 XPNPEP3 NEU1 TLR5 SPTAN1 SERPINA3 EHHADH PLA2G2A ITGA8 SLC26A1 SOD1 LRP5 LBP IGHMBP2 SREBF1 PKD1 CD209 KCNJ11 IFT88 GRIN2B YAP1 SMARCAL1 FOS CALR TCN2 SP1 SLC9A3 FH FGFR3 CAV1 HAX1 NUMA1 RPS15A NR3C2 CDKN1B SCN2A CCN2 CDKN3 ITGB1 NOTCH3 HDAC8 MSH2 HAMP MAPKBP1 HSPD1 FBXW7 INPP5E COPA UTS2 CP ABCA3 STAT2 B2M IL1A BAAT STOX1 PAX6 IL15 SLPI TNFSF10 CXCL2 SLC4A1 IL5 CLDN16 COL4A1 ACP5 BCL6 CYP2C19 GSR NCOR2 CBFA2T3 ALB NEK8 SFTPB SH2B3 BBS1 LCAT GATM ETFA OLR1 IRF4 PLEC AHSG IL1RN TAC1 PPARG SLC5A2 WNT9B SOD2 MUC5B PTPN6 GLI1 FECH HOGA1 HSPB1 CD38 PML TOP1 CASP1 SOST FLNA RTN4 ERCC2 MDM2 FGA CLDN19 KRT8 SIX2 ATM CFI NFKB1 TMEM237 IRF8 STAR IL6 GRIN1 DYNC2I2 SAMD9L PTPRC MET SLC12A1 HLA-DQA1 COMT XRCC1 LIF JAG1 TNXB AQP4 MTR PKHD1L1 ADORA2A CCNA2 GH1 PAX2 PALB2 ICOSLG TICAM1 NR1H2 AGXT APP CLTRN ABCG2 KNG1 CTSG SAA1 CCL5 RAF1 GPC3 RANBP2 RINT1 CPLANE1 GNB3 PROM1 LDLR PRL C5 FCGR2A CETP FAT4 RAI1 NAT2 SST NTRK2 CFH SPI1 NUP98 MIF VIM GCK CDH2 NDUFS4 KCNAB2 SIX1 RPL18 ESR1 ATP7B SAA4 AGER XRCC2 ANXA2 MECP2 IL17A CD7 IL1R1 AKR1B1 CD19 THY1 JAK2 IFT122 SRC RYR1 WNT5A MAPK8 DDX41 CYP11A1 LCN2 FUT4 HLA-DPB1 CSF1R PTPN22 F5 RNASE3 ADD1 PDCD1 SOX11 ROBO1 CCK BCOR SFTPC F12 GC NDUFAF6 HAVCR1 ALMS1 MTOR DSP CD5 PAX8 TJP1 PLAT CYP24A1 HSPG2 FCGR1A GPT FLT1 KL THBS1 HCRT EDNRA HLA-DPA1 POU5F1 MYLK MT-ND2 VCAM1 CDKN2A NPHS2 VDR FANCM XIAP REST AFP ITGAM PTCH1 TFE3 FABP1 EPAS1 MT-CYB GANAB CDK6 SERPINE1 ETS1 POGZ SMAD3 CFTR HSD11B2 IL7 NPM1 CYP2C9 SLC5A1 IFT80 FLII NPHS1 GHRL NOTCH1 PDPN CHEK1 NPHP4 AGTR1 CCL4 MAP2K1 RALGAPA1 SOD3 CRKL F10 WNT4 CDKN2C SRSF2 SON MBP TERT DMD CYP27B1 SLC22A6 CXCR1 PIK3C2A CFHR1 RARA ARID1B JAK1 SDHA CDC42 GATA1 TGFB1 SLC15A2 ECE1 S100A9 IRAK1 HDAC4 TNFAIP3 LAMC2 CLEC12A PRSS1 FGF7 RUNX3 RPL15 ACTB IFIH1 CDK1 CD44 CXCL1 SQSTM1 LIPC UMOD FGFR2 SDCCAG8 CDA IL2RA PHF6 IGH TRPC6 FANCC NR0B1 PSAP ABCC4 TCTN3 SAMD9 HDAC1 KIT IFNB1 FLCN GATA3 CD33 RPGRIP1L LMO1 MT-ATP6 DNMT3B CXCL8 NPPA GLIS2 ALDH2 IL1B RTN4R SLC34A1 CX3CR1 ADCY10 INF2 PAX4 OFD1 LEPR ATRX MUC1 GP1BA MKKS LMO2 ITGA4 GHR IRS1 GPC4 NAMPT CASR TOP2A CXCL12 PLA2G7 FCGR3B CD79A CST3 HNF1B HRAS PPARA ANGPT1 CXCR4 ALAD MMP3 ACE2 PPOX ADA FBN1 CEBPA CTLA4 HDAC9 HSP90AA1 WT1 ITGA6 PIK3R1 IRF5 RPS26 HDAC6 ARG1 HFE HPRT1 RPS14 CDC73 VIP TFAP2A BLM GLS ZNF423 PF4 AKT3 RPL11 WFS1 C4B TCF4 TNFRSF8 LYN FGF23 LEF1 HMBS CLCN6 SOX17 UNC93B1 ANXA5 NOX4 HLA-DRB1 SPP1 LAMB2 TSC2 TRPV1 LPL SLC2A2 NCOR1 PECAM1 TCTN2 CCL3 RPS6KB1 SLC17A5 GSTP1 FOXP3 BRCA1 TMEM216 MAGI2 TREM1 PARP1 PIK3CA MMP1 IFT140 RUNX1 MITF NBN RPL35A NTRK3 GSN TTC21B IFNA1 NEUROD1 GZMB RUNX2 BLK PHEX SCGB1A1 FANCD2 SLC7A7 MEFV PRTN3 SMC3 FHIT EP300 PPARGC1A SLC19A1 HTR2A ACHE VEGFA SMC1A PLCE1 KRAS PRKAR1A CLCNKA ACAD9 ALG8 DICER1 HNF1A TRA CSF1 MECOM FGF2 EYA1 PDGFRA UCP2 ITGB2 FAH IKZF1 CPOX UPK3A TFRC LCK TCF3 SLC22A2 RPS7 RAC1 CSF2 MYC C5AR1 TNFRSF10B ETV6 SDHD CC2D2A CD55 NABP1 ATP6V1B1 ARID1A UROD MYCN PTGDS C3 CCND2 CASP2 KDR CD2 NPPB CYP2E1 KAT5 GBA1 ADCY6 MTHFR CASP9 LRP2 HLA-C CDK4 CHAT GSK3B SFTPA1 SCNN1G AQP1 PLAUR CR1 BMP4 KMT2D TNFRSF1A SMARCA4 MLLT1 HSPA1A IGFBP2 GLIS3 ARL13B IL2RB HLA-DQB1 TRIM28 SHANK3 BCL2L11 GNB1 SCNN1A NOS1 ACTC1 ENO2 NHERF1 HP PMP22 BGLAP CSF3R CCL2 MASP2 KCNJ1 ERBB2 BMP6 IRF1 SELP GGT1 CCR6 ALPP CD14 HMGCR MMP2 COL4A4 B9D2 SLC9A1 SF3B1 TET2 FOXC1 POMC CTCF TTR MFN2 CD40 FAS CDKL5 B9D1 MT-ND1 NRIP1 NQO1 CASP10 CTNS STIL MPZ PDGFA DKC1 ANPEP ACE FN1 PBX1 PCK1 DYRK1A TSPO NOTCH2 TSC1 MYD88 PBRM1 ABCC8 FANCB GDNF SERPINC1 RARB TREX1 CYP3A4 APOB CAT IFNA2 AVPR2 SFTPD CYP2B6 SCYL1 HMGA2 MME RPL5 AXL THBD SELL SMPD1 SLC4A4 SIGLEC5 CD36 IRF2BP2 HADHB KIAA0319L F8 BMI1 CYP2D6 KRT18 PRKCA CYP1B1 MEIS1 ENG GLI3 TNNT2 ADIPOQ BCL10 ADA2 CXCR2 ARL6 TRD DEAF1 ERCC6L2 IGFBP3 COL4A5 CCL11 BAX PYGM MT-ND6 CASP3 MAOA GAREM2 IL18 IL6ST EGF SERPINF2 MBL2 TNNI3 STAT3 RET GFI1 BSG NFKBIA TP63 IL18BP NPY CD151 PDGFRB POLG CXCR3 LBR BBS4 IFNG PAPPA STAT1 OCRL G6PD CLCNKB MAPK3 GSTT1 PTX3 GFAP CD4 FOXO3 LIG4 STAT5B CRP HLA-A DNAJB11 SEPTIN9 ZEB2 ERCC6 LRRC56 KIR3DL1 PKD2 ABCB1 SDHC PRPS1 TPP2 DNAJC21 PON1 TIMP2 ADRB2 BCL2L1 FGFR1 SET CYCS PTH TLR3 KCNQ1 KDM6A SEC63 SCT TANGO2 GJA1 ANKS6 PRKD1 GLA SLC13A3 SCN1A MT-ND3 BRD4 TRB AGT NPHP3 ABL1 IL2 CDKN1A GNAS FXYD2 INVS KCNN4 CCND1 CD22 SLC2A1 LIFR SRP54 ABCC2 CD8A CLCN5 TNFRSF1B KMT2C SLC3A1 PRKCSH CFB XDH DDX3X BMP7 DHFR CCR1 KLRK1 BDNF RTEL1 SCARB2 APOL1 MKS1 TRIP13 LMNA DGKE SMARCC2 MAPK14 EZH2 CNR1 OPRM1 BUB1B SOCS3 MAPK10 FCGR2B MRTFA RAG1 FANCL SYNPO PGF VWF IL11 KLF4 IL33 PRKCD FLT3 RB1 HAVCR2 MEN1 TKT ITGAL HLA-G KCNE2 GJB2 ERBB3 PTGS2 TUG1 MVK PRAME COL1A1 CISH SMAD4 CD86 CFHR3 SDHB BCR EPO CSF3 CDK2 PLA2G6 PRDM16 GSTM1 NLRP3 BDKRB2 FGF10 CRLF2 EDN1 TGFBR2 PCSK9 GREM1 AQP2 DHCR7 HMOX1 HOXA9 WDR35 SLC25A25 IDH1 TNFSF13B F3 PICALM HLA-B HNF4A DPP4 IGF1 PDGFB ACKR1 NIPBL MT-ND5 TBL1XR1 FASLG RNLS PPP3CA STK11 TXN CAMP ASS1 ITGAX RAD51C SERPINA1 LPIN1 AMACR GRHPR SLC22A5 ABCC1 THPO AUTS2 ANGPT2 BICC1 KAT6B IFT172 WDR19 ALG9 TNFSF11 CASK DNMT3A F2 ROBO2 MPO PRODH S100A8 HSPA4 CBL CDH1 OGG1 EDNRB IL3 VHL GYPA FOXP1 SCNN1B NSD1 CD274 NOS3 CFHR5 NGF FAM13A AOC1 CEBPB ASXL1 HIF1A KMT2A EIF2AK3 NCOA2 GDF15 NPC1 IDH2 KAT6A APOC2 DNMT1 AKT1 EIF4EBP1 SIRT1 AQP3 SLC37A4 MYH11 ODC1 DRD2 EPOR DNASE1 TEK CD28 UGT2B7 HADHA PTPN11 SHH FABP3 DZIP1L GATA2 NGFR NOD2 SMARCB1 ADM COQ8B GCG TSPAN7 CLU BRAF PCNA AGTR2 MAPT TMEM67 MYH9 CUX1 APOA1 KCNJ10 KDM4C ITGB4 CFHR4 NR3C1 SBDS HMGB1 STX1A SGK1 ITGB3 LPA PRKN JUN TYMS CYP3A5 TTC8 BIRC5 SALL1 BTK MMP9 CYP11B2 FCGR3A LGALS3 TPMT TBX1 SLC12A3 H2AC18 ETFB BCS1L NDUFS2 DYNC2H1 MOCOS MCL1 SELE RAD51 PMS2 SLC2A9 ALOX5 CD40LG ERCC4 NBAS EBF3 GCDH IL4 ZBTB16 RETN SLC22A8 TRPV4 CTNNB1 ELN SFTPA2 RHOA FLI1 RBM15 XRCC4 EGFR CRH LTA LEP CTSB MGP PDX1 PKHD1 LMX1B CSPP1 ADAMTS13 FANCA STAT4 IRF3 CDH16 PTGS1 GPX3 TIMP1 P2RX7 DSTYK PTPRO HBB BCL2 IQSEC2 STAT5A PARN SOX9 CUBN EVC NAGLU AMBP LIMK1 KRT7 PRF1 FANCE PTHLH U2AF1 EGR1 NRAS NFE2L2 APAF1 NPHP1 MMACHC INSR CD46 DNTT ANKRD26 FANCF S100B G6PC1 MT-CO3 IGF2 SLX4 COL4A3 MMUT SETBP1 YWHAE IL3RA MAPK1 DAPK1 NUP214 UCHL1 TP53 PTEN TRAF3 FANCG F9 NEK1 HGF TNF IGFBP1 PLAU TNFRSF9 STXBP1 CFHR2 FOXO1 MAP3K7 IQCB1 RAD21 TP73 RUNX1T1 TLR9 PIGA

Column: Table2.XLSX-Sheet1-Unnamed_1
Caption: Click here for additional data file
Genes (634): TMEM237 VIPAS39 CCND1 ATP6V1B2 EGFR CEP83 PTCH1 FAM13A TMEM67 S100A1 TRIM8 ANKS6 APOA1 BBS12 CD8A ITGA3 GGT1 SLC26A9 EDN1 IGFBP3 TP53 BCL2 PRKCSH AGT GC CA12 MIF HLA-B FGF2 DPP9 LRRC37A2 AHI1 PTPN22 SMAD3 CCL5 CP CDKN1B GSTP1 BRAF SLC9A3 ANXA2 CFH MYC PRTN3 RPGRIP1 TCTN1 ABCC8 CTLA4 VEGFA XDH S100A9 DYNC2I2 TMEM138 CFTR KIT ADRB2 GCK TMEM260 SLC12A3 HBB FCGR2A HS2ST1 HOXD13 PAX8 PLCE1 BBS10 MAPK1 CALCA CALR GEMIN4 ADIPOQ SCNN1B TMEM127 IFT122 MAPKBP1 SGK1 CA2 IFT43 COL4A5 EVC2 PPARG TFAP2A GPC3 ARL6 HSP90AA1 NOP10 CLCN1 TGFB2 INVS VDR BRCA1 CAV1 C12orf60 SF3B2 LMX1B IGF2 NUP133 NOS3 HAMP APOL1 B2M SLC26A4 TMEM218 LAMB2 IFT74 IFT52 PDGFB EZH2 TGFB1 PDGFRA CLCA4 WT1 KIF21A ITGAM TINF2 NHERF1 NLRP3 CCL2 IL13 CLTC MAPK8 BBS9 TTC21B SLC2A2 MUC1 BBS7 PIK3C2A SPINK1 TF PEX6 NF2 SNAI1 TLR4 KRT18 IL2RA ITGA8 APOB TSC1 COQ8B SEC63 TOGARAM1 STN1 HNF1B KCNJ10 APC CASR TGFBR2 CPLANE1 DIS3L2 JAK2 LCAT MYO1E FN1 LOX BLOC1S5 SLC37A4 MME NR3C2 TRPV4 MYO5B FAT4 IL33 NPHS2 IL1RN IFT54 C11orf65 DEFB1 ENG SERPINH1 SLC41A1 CYP11B2 TFE3 TGFBR1 FGFR3 IL17A ICAM1 PON1 HPRT1 GLA IGFBP5 MPO AQP2 ARL13B TNF BBIP1 PLG GSN CHI3L1 FGFR1 UMOD TTC8 YAP1 BBS2 SLC7A7 COQ2 CCR6 CEP104 AGTR1 IL1B NPPA REN ZEB2 HMGB1 GFRA1 ACTN4 NEK1 PHEX CFI VIM KAT6B KRAS BAP1 ABCA3 TET2 COL1A1 CCN2 SLC22A5 PHKG2 MTOR MAGI2 SCNN1G CD36 MMP1 CC2D2A ADAMTS13 KDR HLA-DRB1 THBD DCDC2 RTEL1 AMBP ARL3 CASP3 ANGPT2 WNT5A FGF10 LZTFL1 ABCB1 HPS6 IL6 SARS2 PRSS1 B9D1 HSD11B2 IL4 MT-ATP6 KNG1 TLR2 HRAS GNAS ABCG2 SDCCAG8 KCTD1 TXNDC15 C2CD3 NRIP1 NHLRC2 SLIT2 EPCAM CDKN2A HOGA1 NPHP3 RLIG1 MET CD40LG KCNN4 FAS ACP5 SLC22A6 STAR CLDN16 CHD7 PEX1 HYLS1 PIBF1 GATA3 XPNPEP3 GCLC DKC1 TJP2 CDKN3 NKX2-1 FANCB ALG9 TULP3 TTR CA9 BBS1 NOX4 CD80 MITF ZNF423 SLPI AGTR2 LCN2 GATM CLCNKA HAVCR1 NDUFAF6 TGFA ACTA2 DYNC2H1 UPK3A TERT MPL GANAB AGER COL4A4 F2 RET TMEM107 SMAD2 NOTCH1 WNT9B SDHB STX1A KATNIP IFNA1 SIX1 NEK8 AKT1 HMOX1 HLA-A SLC12A1 SEC61A1 SETD2 CRP FHIT CXCL10 NPHP1 RPA1 LGALS3 SLC34A3 SLC17A5 PTH CSF3 ACTB VCAM1 COL4A1 SHOC2 SLC4A1 CD34 PAX6 HIF1A CTNNB1 BMP6 ENPP1 NR1H4 FOXP3 SRC CDC73 RBP4 KCNJ1 NAGLU FGF8 WDR72 COL4A3 MEFV HNF1A CEP290 IFNG SDHD SLC2A1 LYZ SMAD7 BBS4 MDM2 FIBP LHX1 CEP120 WDR35 FASLG AQP1 SMARCA4 ZMYM2 MAPK3 NPHS1 HPS1 SLC40A1 TNFRSF1A TGFB3 FRAS1 CD274 EGF KIAA0753 ANOS1 SALL4 SDHC TMEM231 SLC11A1 SOX18 NFE2L2 SLC6A14 NPHP4 DTNBP1 MUC5AC MMP2 KRT7 IFT27 OCRL BBS5 TFEB ADM LRP2 BICC1 PTPRO KYNU CST3 MBL2 GRHPR SCARB2 CPT2 HNF4A NF1 FLCN SOX9 C3 LEP GLIS2 THBS1 IQCB1 KRT8 JAG1 ABCC1 SMARCAL1 MYH9 SCNN1A TUBB3 PEX5 SDHA BMP7 FGA TCTN3 EPO HPS4 BRCA2 KIAA0586 FAM20C FAH GPT SMAD4 TCTN2 CD4 VPS33A KL FGF7 CXCR4 DNAJB11 GSTM3 DSTYK ELN NHP2 GSTM1 SHH BCS1L MKS1 IFNA2 HPS5 PIK3CA CCL11 GLIS3 GREM1 CXCL9 SFTPC SFTPB RMND1 CDH2 IRF5 ABCB11 BSND PTEN CXCR3 VPS33B INS IL1A PHOX2A OFD1 NPPB AVPR2 LDHA TIMP1 SUFU OGG1 PARN EDNRA TRPC6 SLC5A2 SFTPD CCL3 TUBA1A ERBB2 ACE ADCY10 DZIP1L CTNS PDGFRB PKHD1 MKKS WNT4 HP MMP9 MMP7 INF2 CUBN EHHADH TP63 EBF3 IL10 FOXI1 ATP6V1B1 NRAS ELANE CEP164 S100A8 IFT140 IL18 CD44 SERPINE1 IGF1 CEP41 PDPN CDH16 POLE KCNQ1 PAX2 IL1R1 F3 PTGS2 STAT3 ALMS1 APOE BMP4 SLC3A1 SOD2 ARMC9 VPS45 KCNJ11 MMP3 KRT19 MAP2K1 LMNA TSC2 CFHR5 ALB ATP8B1 PDCD1 DSP HPS3 MTHFR PDE6D NOTCH2 SLC2A9 CD2AP CD46 CLCNKB CDH1 HFE CRB2 NONO PMS2 PKD1 WDR19 SLC4A4 ATM AQP3 SLC6A19 PRSS8 IL2 FH DYNC2I1 CXCL8 AGXT TMCO1 FANCD2 ELOC EPAS1 CSPP1 GLI3 NOS2 DNASE1 ABCB4 KIF7 SIRT1 PRKAR1A ATP6V0A4 STAT1 HSPG2 FBN1 GBA1 ROBO1 PRKCD IFT56 FGFR2 PKD2 FLT1 RRM2B SERPINA1 SLC22A12 SOX17 TMEM216 TIMP2 NUP93 CLDN19 NUP107 FGF23 GAPDH VHL SLC34A1 FXYD2 MMACHC PBX1 CEACAM3 PMM2 BGLAP PRMT7 JUN TBX18 IL5 CA4 HGF CSF2 FAN1 AFP TUBB2B APRT INPP5E SPP1 CLCN5 IFT172 IFT80 B9D2 RPGRIP1L CD40 CEACAM6

Column: Table2.XLSX-Sheet1-DisGeNET; Table4.XLSX-C2609414-Gene
Caption: Click here for additional data file
Genes (168): XDH HNF4A TNF NPPA TRIM25 CYP2D6 NFKB1 SPP1 OCLN NQO1 MET SOD1 CYP2C19 PROCR SLC26A1 GPNMB ATP5F1B AVPR1A MB NDUFB8 AFM TGFB1 ANXA1 HBEGF NOS3 KNG1 HPX EPHX2 LCN2 EGLN3 AVP HSPA1A CCND1 KLK1 CFB RYR1 CASP1 UTS2R TLR2 IL6 GFER VEGFA CCR5 POMC BAD HP SLC22A24 ICAM1 EGLN1 IL20 PLG BAX GSK3B CYP27B1 WNT4 PTGER4 IL1B CLU HES1 TCN2 LGALS3 INS SCGB1A1 HEXB CP NPPB CAPN1 FIS1 BCL2L1 AMN UGT1A9 SLC22A2 FSTL1 CD44 NOS2 SERPINA1 G6PD CFI MTOR CFHR1 NES LRP2 LPIN1 GSR FN1 NOS1 AR IGFBP1 HIF1A TLR4 MPO CFH AHSG ARG1 IGF1 TGFA HAVCR1 CD46 RB1 AMBP FLT1 CDKN1B GSTM2 SLC22A1 HNF1B HSPA8 EGF GC ARG2 CYP2C9 ALAD DGKE BDKRB2 ALB TTR EPAS1 PKD2 BCL2 UGT1A1 THBD IFNA2 ORM1 CRP CORIN A2M HDAC3 PTGS2 FGA RAPGEF3 ALOX5 HBG2 HDAC5 GAS6 SLC11A1 ACE CYP2E1 IGF1R TF MFN1 GATM EDN1 MTHFR GOT2 GSTP1 HMOX1 TNFRSF12A C3 CST3 EGFR TP53 TFF3 EPO SLC22A12 B2M SAA1 CFHR3 NFE2L2 SIRT1 DDIT3 HPRT1 GSTA1 PTAFR IL10 PPARG STOX1 ECE1 ADRB2 CACNA1S

Column: Table2.XLSX-Sheet1-Unnamed_4; Table5.XLSX-C0151650-Gene
Caption: Click here for additional data file
Genes (507): HIPK2 TBX1 CARD9 CDH9 TLR2 CST3 TRIM69 CABIN1 CFTR IL6 MYOCD AGT MYSM1 DNM1L SLC27A2 MAD2L2 TGFB2 WWTR1 TCF3 BCL2 HPSE IL18 DDAH1 ABL1 RUNX1 TNFSF12 TSPYL2 MET SMAD7 APCS CXCL12 IGF1 STMN1 HDAC4 C5AR1 SMAD2 UTS2R PPP2CA SPP1 GLIPR2 MMP13 TGFBI CXCL16 CREB3L4 SCAI LY96 SMARCA1 DNAH8 ZEB1 BMP6 DOT1L EZR IL4R TNF MMP1 LEP HIF1AN XDH GNE PRKCA CDH1 SMOC2 CNR1 FGF21 SIRT2 CTH ZGLP1 IL22 STAT4 MPO LIF SOCS1 CYP3A5 GLI3 PDE4A SOCS7 LOXL2 PLG RLN2 DDIT3 TERF2IP C5AR2 NOX4 CD36 GLIS2 CCN3 RAP1A CSNK2A2 MTOR LOX GDF15 SOD2 SERPINF1 ABCB1 LGALS3 CALB1 MAPK14 STAT6 NT5C1A CASP3 STAT3 WNT10A TNC SMURF2 EDNRB PTPRC IL4 BGN POLDIP2 RAG1 FOXO1 STAT1 SIRT1 KLF15 PINK1 PDIK1L THG1L SPHK1 TNFSF12-TNFSF13 APLN ACKR2 PPARG REN NR3C2 CDK5 MMP7 NFKB1 ENTPD1 ROCK2 LCN2 PLA2G4A NOTCH2 SPHK2 CCL2 DES TTR WNT9A HAS2 FES ARRB2 FERMT2 PRKAA2 TFRC CRYGC CTNNB1 PTX3 JUNB EPAS1 PARN NRK UMOD SLIT2 POSTN PIK3CG MAPK3 TM7SF2 CNBP TIMP1 IL11 TET2 DLX5 TSG101 PLAT CLU GSTA3 AREG IRF4 VEGFA FGF10 TXNIP BECN1 ATP5F1B EZH2 HAVCR1 COL11A2 TP53 CDAN1 BMP7 WNT5A CCR1 CYGB MAP2K7 TWIST1 SOX9 FOXO3 SH2D1A PYCARD BCL3 NGF ALOX5 IL10 EGR1 SIRT3 TMED7-TICAM2 EIF4EBP1 SMAD1 TRPC3 PRMT1 ITGA2 PREP SFRP5 TICAM1 DDR1 NFE2L2 LTBR INVS VPS51 GLB1 TGFB3 NTRK1 UTRN C1R AHSA1 FUT8 DNMT1 PTHLH C1QTNF6 CTF1 SKIL RACK1 MSN PTGES ANGPT2 FN1 AGER ELN CUL3 LEPR PAQR3 HMGN1 DCN NREP RAC1 IL13 KAT5 NOX5 TICAM2 UBE2V1 DNMT3A DNER COMMD3-BMI1 RNF19A GPBAR1 RESP18 MARCHF6 ADM MMRN1 ACE AIMP2 ADM2 OSM S100A9 PPARA DPP4 CAT DUSP1 AQP2 SIRT6 CALR TRPM2 HSPB3 BSG ALB RABGEF1 MFHAS1 HSP90AA1 TRPV4 RNF111 UTS2 ENG ILK KEAP1 RTN1 PHF14 MOB1A SETD7 TLR4 PTGDS PARP1 ACLY POLR3E ANGPTL2 F2RL1 ALDH2 DECR1 MKS1 FOXP3 SMAD4 EIF3A RNASE3 FOXC1 MFN2 CHI3L1 TSC1 MSI1 KCNN4 DKK3 ELANE EGF NQO1 SMURF1 VDR S100A8 TGFB1 RLN1 MRTFA ERBB4 TRPC6 BRD4 EPX GJB1 IL18BP PXDN CRMP1 HCK CTSS PDGFRB SYVN1 CLCN5 CXCR4 NLRP3 ERBB2 KL EGLN1 PROM1 ATM AZGP1 PIK3CD PTGDR2 THBS1 NR4A1 EDN1 IL9 TRAM1 SGMS1 PPID UCP2 BMI1 WNT1 GLI2 IL33 NDRG2 RPS6KA1 TMEM45A CYBB SEMA7A PAX2 CAPG TRPC1 PLD4 NR5A2 IFNG EDA RAPGEF3 DAPK2 GPR84 MUC1 TGM2 MFAP1 ETV5 FAN1 PIK3CA SETD2 ATN1 SNAI1 SRF ATG5 PRKN GLI1 NT5E AQP4 LTB4R FFAR1 YBX1 MDM2 PTH C3 PKD2 NCF2 C1QA TRAP1 GLP1R YY1 PGC YAP1 XPR1 RAF1 IL17A KRAS ECE1 STX2 MAPK8 TFAM ICAM3 SLC7A7 LGALS1 HMGB1 SMN1 CRK ANGPT1 ACE2 HGF JAG1 EFS LRPAP1 SMAD3 IL6ST EHMT1 ITGAV HSPD1 MBTPS1 HIF1A FGFR2 GDNF PPARGC1A PTEN GABPA MAP1S MUTYH GJA1 C5 CCL3 TWIST2 CD46 PTGS2 PIK3CB MAPK1 PTPN6 FLT4 EPO FDPS VIM CSK NPR1 APPL1 B2M CD226 FOXD1 AR SLC2A1 SERPINE1 COL4A3 PRKAA1 MOB4 AKT1 PLEKHO1 MLKL SESN2 SEMA6A KLF4 LPA SLC17A5 S100A4 CNR2 ACTN4 HDAC2 DENR ITGA5 CEBPB TMED7 AGTR1 CCN2 CCN4 APRT CD40 ZEB2 RGS2 TGFBR1 GDF11 ARRB1 PDCD6IP FGF23 HPGDS GRAP2 ACTB AQP1 DUSP4 PDIA3 SFRP1 NR1H4 MMP9 SMN2 NPHS2 RGCC ADAM10 MMP2 LRPPRC ANPEP AKT2 FAT1 KDR EGFR ING4 RIPK3 PPIF EDNRA INTU ELP2 GCG APEX1 LBP ICAM1 SLC5A2 CASR CBS PCSK1 KAT2B

Column: Table2.XLSX-Sheet1-OMIM
Caption: Click here for additional data file
Genes (7): LRRK2 PKM TMEM33 FOXO3 STAT2 AKR1A1 SLC2A9

Column: Table2.XLSX-Sheet1-Unnamed_7
Caption: Click here for additional data file
Genes (13): IFT43 ACTC1 RASAL1 MAPKBP1 THG1L SFRP1 PKD1 SMAD3 KCNN4 CC2D2A COPA SCAI SMAD7

Column: Table7.XLSX-Sheet1-name; DataSheet3.CSV--GENE
Caption: Click here for additional data file
Genes (44): NOS3 ACE PPARG PRKCD MYC SLC2A1 PON1 PRSS1 VEGFA BRAF TGFBR1 HIF1A FLT1 MME EGF TNF CSF2 GSTP1 RBP4 TP53 BCL2 KDR LCN2 HSP90AA1 MET MMP1 F2 MMP9 VDR TTR NOS2 JUN NR3C2 MAP2K1 AKT1 CASP3 MDM2 TGFB1 SRC MMP3 ADRB2 IL1B AR PTGS2

Column: Table1.XLSX-Sheet1-Dahuang
Caption: Click here for additional data file
Genes (163): AKAP13 TGM3 GSTP1 MME CMA1 FASN BACE1 NR1H3 GSTA3 GABRA5 CHEK1 FDPS PPP1CC TGFBR1 IL1B MAPK10 NCOA2 PGR UCK2 SLC2A4 BTK ACE ESR2 HCK TOP2A LSS HMGCR NR1I2 NR3C2 PDE3A CCNB1 ADH5 RXRB MYC FLT4 PYGL NR3C1 PTPN1 GABRA2 RAP2A BCAT2 MAPK14 PTGS2 CDK7 CASP3 TNF NCOA1 GABRA3 BAX PCNA SLC2A1 DRD1 MMP9 RND3 KDR HSP90AA1 MMP1 CHRNA7 AKR1C3 NOS3 DPEP1 ADRA1B ADRB2 TGFB1 MAOB ME2 PCK1 GABRA1 CDK12 RARG FABP7 PFKFB1 ESR1 PRKCA DPP4 CDKN1A TP53 PPARD HSD17B3 CASP8 F10 CALM1 AKR1B1 PTGS1 BCL2 CRABP2 GSK3B PRKCE F7 EIF6 SULT2B1 TTPA ACTA2 APAF1 PCTP PRSS1 LCK PIK3CG COA7 KCNH2 HPGDS GRB2 MMP3 HTR2A CHRM2 MAP2 HSP90AB1 PNMT DHODH RFK CTNNA1 OPRM1 NOS2 PRKACA F2 CHRM4 TTR PON1 CHRM3 CHRM1 BRAF CDK6 KLF7 AKT1 RAN TEK CASP9 JUN CA2 RARB NR1H2 SLC6A4 CHRNA2 RXRA DCK EGF SCN5A PRKCD CYP2C8 FLT1 DTYMK PKIA TAP1 SRC FABP3 PPARG GSTA1 AR CDK2 BIRC7 MAP2K1 MAPK12 INSR RBP4 TGFB3 ADRA1A CYP1A1 CTSG CSF2 FGG GLO1 HNF4G HNMT

Column: Table1.XLSX-Sheet1-Chuanxiong
Caption: Click here for additional data file
Genes (87): PGR RXRA SCN5A LSS AKAP13 TBXAS1 HNMT RARA CCNA2 FABP7 ADRA1A SLC6A2 F7 KCNH2 MME SEC14L2 MAOA SULT2B1 DPP4 SLC6A3 MDM2 PPARA RAP2A PDE3A MAOB F2 PIM1 MAPK14 PPP1CC RXRB NCOA2 MET CRABP2 PLAU NR3C1 HSP90AA1 SDS PRKACA LCN2 FABP6 TEK VDR HSP90AB1 PTGS2 CDK2 HIF1A ADRB2 RARG ESR2 RARB NR3C2 NOS3 TRAPPC3 KDR MAP2K1 ADRA2B CYP2C8 HPGDS PCTP AKR1C2 IMPA1 CHEK1 TPI1 ITGA2B ESR1 FECH RND3 CDK3 RBP4 LTA4H AKR1C3 VEGFA AKT1 ADK INSR ACE AR TPSB2 NCOA1 PROCR GSK3B ADRA2A NOS2 CTRB1 PPARG PTGS1 PCK1

Column: Table13.XLSX-Sheet1-Unnamed_0
Caption: Click here for additional data file
Genes (12): MAP2K1 TP53 JUN TNF BRAF MYC IL1B TGFBR1 TGFB1 CSF1R AKT1 CASP3

Column: Table8.XLSX-string_interactions_short-node1
Caption: Click here for additional data file
Genes (40): TGFB1 PON1 VDR MMP1 AR TGFBR1 TNF MDM2 ACE AKT1 HSP90AA1 BRAF CASP3 LCN2 PTGS2 BCL2 IL1B NOS3 CSF2 SLC2A1 EGF F2 MYC PRKCD ADRB2 NOS2 GSTP1 SRC KDR TP53 FLT1 MAP2K1 HIF1A MMP3 PPARG RBP4 MMP9 MME JUN MET

Column: Table8.XLSX-string_interactions_short-node2
Caption: Click here for additional data file
Genes (43): CASP3 BRAF ADRB2 TNF VEGFA PPARG PRSS1 PRKCD JUN TGFB1 NR3C2 MMP1 TGFBR1 HSP90AA1 MMP3 LCN2 CSF2 GSTP1 SLC2A1 MME KDR PON1 MDM2 NOS3 PTGS2 RBP4 NOS2 AR F2 SRC IL1B TP53 VDR MAP2K1 AKT1 HIF1A EGF FLT1 MET MMP9 TTR MYC BCL2
